Paper: PMC12415433
Gene lists read by software from the paper's tables and supplementary files (Rummagene). Names were converted to human gene symbols, whatever the organism studied; row order is not kept.

Column: kjco-24322.nxml-Table_1-Immune_checkpoint
Genes (7): CD160 VSIR BTLA HHLA2 TIGIT CD276 CD96
